Source: Rummagene, which extracts columns of genes from supplementary tables. Genes are given as human symbols even where the study used another organism, and not in the table's order.

Genes (20): CTXN3, DCAF8L2, EGFLAM, ENG, HMCES, IQCF6, KHDRBS3, MAP3K5, MCOLN1, MT2A, MYPOP, NAIP, NRF1, PHYHIP, PLEKHA5, POGLUT3, PRR11, SCGB1D1, SPATA33, TNS4
Column: 41540_2019_90_MOESM4_ESM.xlsx-CRC_GeneSets-Unnamed_492
Caption: of the data, the clusters of co-expression (subsequently referred to as modules, Supplemental Table **2**)  Supplemental Table 2

Genes (17): CUZD1, DCAF12L1, ENO2, HMGA1, IQCN, KCNQ4, KDM2B, MCTP1, MT4, NACC1, NRXN2, PICK1, PLEKHG4, PRRC2C, SCN2A, SPINK6, TOMM40
Column: 41540_2019_90_MOESM4_ESM.xlsx-CRC_GeneSets-Unnamed_493
Caption: of the data, the clusters of co-expression (subsequently referred to as modules, Supplemental Table **2**)  Supplemental Table 2

Genes (17): CXCL17, DCANP1, EGR2, ENOX1, HMOX2, IQSEC2, KCNT1, KHK, MFNG, MTCL1, NALCN, NSMCE1, PITPNM2, PMCH, RESF1, SCN5A, TOP3B
Column: 41540_2019_90_MOESM4_ESM.xlsx-CRC_GeneSets-Unnamed_494
Caption: of the data, the clusters of co-expression (subsequently referred to as modules, Supplemental Table **2**)  Supplemental Table 2

Genes (21): CXorf65, DCC, EHD2, ENPEP, GARRE1, HNRNPD, IRGC, KCTD17, KIAA1586, MARK1, MFSD1, MTMR10, NAPSA, NCF1, NSUN7, PITX3, PMS1, PTBP2, SCNN1A, SPRY3, TP53INP2
Column: 41540_2019_90_MOESM4_ESM.xlsx-CRC_GeneSets-Unnamed_495
Caption: of the data, the clusters of co-expression (subsequently referred to as modules, Supplemental Table **2**)  Supplemental Table 2

Genes (18): BRD10, CYB561D1, DCD, EHD3, ENPP6, HNRNPM, IRX2, KHDC1L, MAST3, MGAT1, MTSS1, NAT16, NUAK2, PKD2L1, PNO1, SANBR, SRMS, TRAPPC5
Column: 41540_2019_90_MOESM4_ESM.xlsx-CRC_GeneSets-Unnamed_496
Caption: of the data, the clusters of co-expression (subsequently referred to as modules, Supplemental Table **2**)  Supplemental Table 2

Genes (19): CYBA, DCHS2, EID2B, ENTPD1, HNRNPU, IRX3, KHDC3L, KIF3B, KIFBP, MATN2, MUC1, NCDN, NCF2, PKLR, PNPT1, PTPN13, SCP2D1, SRRM4, TRIM28
Column: 41540_2019_90_MOESM4_ESM.xlsx-CRC_GeneSets-Unnamed_497
Caption: of the data, the clusters of co-expression (subsequently referred to as modules, Supplemental Table **2**)  Supplemental Table 2

Genes (17): CYLC1, EID3, EOGT, HNRNPUL1, ISL2, KIF11, KIF25, MATCAP2, MB, MUC2, NCF4, NEK8, PLA2G4F, POLQ, RAB3GAP1, SCUBE3, SRRM5
Column: 41540_2019_90_MOESM4_ESM.xlsx-CRC_GeneSets-Unnamed_498
Caption: of the data, the clusters of co-expression (subsequently referred to as modules, Supplemental Table **2**)  Supplemental Table 2

Genes (18): CYLC2, DCSTAMP, ELAVL4, EPAS1, ISYNA1, KIF15, KIF1C, MBOAT1, MMP1, MUC4, NCKAP1L, NEK10, PLBD2, POLR1B, RAB11FIP3, SEC14L3, ST8SIA2, TRIR
Column: 41540_2019_90_MOESM4_ESM.xlsx-CRC_GeneSets-Unnamed_499
Caption: of the data, the clusters of co-expression (subsequently referred to as modules, Supplemental Table **2**)  Supplemental Table 2

Genes (18): DCT, ELK3, HOMER1, ITGA2B, KIF18A, KIF5C, KLF7, MBOAT2, MMP3, MUC5B, NCR3, NEMP2, NUDT7, PLCXD2, POLR2D, RAD9A, SEMA3G, TRMT1
Column: 41540_2019_90_MOESM4_ESM.xlsx-CRC_GeneSets-Unnamed_500
Caption: of the data, the clusters of co-expression (subsequently referred to as modules, Supplemental Table **2**)  Supplemental Table 2

Genes (21): CYP1A1, DCX, ELN, EPHA3, HOOK2, JAKMIP1, KIF12, KIF18B, KLHL3, MCEE, MMP9, MUC13, NECAP2, NEU2, NUDT19, PLEKHG5, POLR3A, RAF1, SEMG2, ST18, TSEN34
Column: 41540_2019_90_MOESM4_ESM.xlsx-CRC_GeneSets-Unnamed_501
Caption: of the data, the clusters of co-expression (subsequently referred to as modules, Supplemental Table **2**)  Supplemental Table 2

Genes (21): CYP1A2, DDI1, ELOVL4, EPHA7, HRAS, JSRP1, KIF20A, KISS1, KLHL9, MCTP2, MMP10, MUC17, NELL2, NEUROD6, NYNRIN, PLIN4, POMK, RAG2, SERPINA4, STAG3, TSSC4
Column: 41540_2019_90_MOESM4_ESM.xlsx-CRC_GeneSets-Unnamed_502
Caption: of the data, the clusters of co-expression (subsequently referred to as modules, Supplemental Table **2**)  Supplemental Table 2

Genes (21): CYP2A6, DDN, ELOVL5, EPHX3, HRH2, KAZALD1, KIF20B, KLF11, KLHL29, MCU, MMP12, MYO1A, NEUROG1, NFAM1, OGDHL, PLXNB3, POP5, RALGPS1, SERPINB13, STATH, TTLL9
Column: 41540_2019_90_MOESM4_ESM.xlsx-CRC_GeneSets-Unnamed_503
Caption: of the data, the clusters of co-expression (subsequently referred to as modules, Supplemental Table **2**)  Supplemental Table 2

Genes (18): CYP2A7, DDX11, ELSPBP1, EPYC, HS6ST2, KCNA6, KIF21A, KNG1, ME1, MNDA, MYO7B, NEUROG3, NFATC1, OGFR, POMC, PPA1, SERPIND1, TTYH3
Column: 41540_2019_90_MOESM4_ESM.xlsx-CRC_GeneSets-Unnamed_504
Caption: of the data, the clusters of co-expression (subsequently referred to as modules, Supplemental Table **2**)  Supplemental Table 2

Genes (20): CYP2B6, EMCN, ERG, HSBP1, KCNA10, KIF24, KLHL10, KRCC1, MEGF6, MOB3A, MYORG, NFE2, NFKBIE, OGG1, PPARD, PPFIBP1, RAPGEF2, SGCZ, STUM, U2AF2
Column: 41540_2019_90_MOESM4_ESM.xlsx-CRC_GeneSets-Unnamed_505
Caption: of the data, the clusters of co-expression (subsequently referred to as modules, Supplemental Table **2**)  Supplemental Table 2

Genes (20): CYP2C9, DEDD2, EMILIN1, ESAM, HSD17B12, KCNC3, KITLG, KLK2, KRT12, METRN, MPEG1, MYRF, NGF, NINJ1, OR7C2, PPHLN1, PPIL6, SHISA9, SULT1E1, UBE2M
Column: 41540_2019_90_MOESM4_ESM.xlsx-CRC_GeneSets-Unnamed_506
Caption: of the data, the clusters of co-expression (subsequently referred to as modules, Supplemental Table **2**)  Supplemental Table 2

Genes (18): CYP2C19, EML1, ESM1, HSPBP1, KCNH6, KLHL12, KRT15, MPO, NAB1, NKG7, NLRP4, OR7E24, PPIF, PPM1N, RASA2, SIGLECL1, SULT2A1, UBE2S
Column: 41540_2019_90_MOESM4_ESM.xlsx-CRC_GeneSets-Unnamed_507
Caption: of the data, the clusters of co-expression (subsequently referred to as modules, Supplemental Table **2**)  Supplemental Table 2

Genes (18): CYP2E1, EMP1, ETS1, HYAL2, KCNJ11, KLK13, KRT20, METTL25, NAMPT, NLRC3, NLRX1, OSBPL2, PPIG, PPP1R3F, RASEF, SIX3, SVEP1, UBL5
Column: 41540_2019_90_MOESM4_ESM.xlsx-CRC_GeneSets-Unnamed_508
Caption: of the data, the clusters of co-expression (subsequently referred to as modules, Supplemental Table **2**)  Supplemental Table 2

Genes (19): CYP2F1, EMP3, ETV1, HYLS1, KMT5A, KMT5C, KRT23, MROH9, NCOA7, NLRC4, NOP9, OSER1, PPM1G, PPP1R37, RBBP6, SLC1A6, SLC60A1, SYN1, UCK1
Column: 41540_2019_90_MOESM4_ESM.xlsx-CRC_GeneSets-Unnamed_509
Caption: of the data, the clusters of co-expression (subsequently referred to as modules, Supplemental Table **2**)  Supplemental Table 2

Genes (19): CYP4A22, DEFB118, ENAH, EVA1B, HYOU1, KCNK2, KNDC1, KNTC1, KRT40, MGLL, MS4A1, NDNF, NLRP3, NOX5, PPP1CC, RBM4, SLC2A9, SYNPR, UPF1
Column: 41540_2019_90_MOESM4_ESM.xlsx-CRC_GeneSets-Unnamed_510
Caption: of the data, the clusters of co-expression (subsequently referred to as modules, Supplemental Table **2**)  Supplemental Table 2

Genes (21): CYP4B1, DEFB119, ENG, EVC, IDUA, KCNK10, KPNA1, KRT3, LARGE2, MICU1, MS4A4A, NDOR1, NOVA2, NPBWR1, OVOL1, PPP1R7, PRAM1, RBM4B, SLC5A8, TAF1L, UQCR11
Column: 41540_2019_90_MOESM4_ESM.xlsx-CRC_GeneSets-Unnamed_511
Caption: of the data, the clusters of co-expression (subsequently referred to as modules, Supplemental Table **2**)  Supplemental Table 2

Genes (20): CYP4F12, DEFB124, ENO2, EVC2, IFT46, KPNA2, KRT16, LCOR, MIGA2, MS4A6A, NDRG1, NPC2, NPHS1, OXGR1, PPP1R12A, PRAMEF10, RBM5, SLC5A10, TAGLN3, VAC14
Column: 41540_2019_90_MOESM4_ESM.xlsx-CRC_GeneSets-Unnamed_512
Caption: of the data, the clusters of co-expression (subsequently referred to as modules, Supplemental Table **2**)  Supplemental Table 2

Genes (19): CYP4Z1, DEFB129, ENOX1, EYA2, IFT172, KCNQ4, KPNA4, KRT33A, MS4A7, NDUFB4, NPL, NPPA, PABPC1L, PPP2CA, PRLH, RBM6, SLC8A3, TAS2R10, VEGFB
Column: 41540_2019_90_MOESM4_ESM.xlsx-CRC_GeneSets-Unnamed_513
Caption: of the data, the clusters of co-expression (subsequently referred to as modules, Supplemental Table **2**)  Supplemental Table 2

Genes (20): CYP7A1, DENND2C, ENPEP, F2R, IGFBP2, KCNT1, KRAS, KRT79, LDLRAD3, MSR1, NECTIN2, NPY, NR1H3, PAH, PPRC1, PRM2, RBM25, SLC12A5, TCHH, VPS33A
Column: 41540_2019_90_MOESM4_ESM.xlsx-CRC_GeneSets-Unnamed_514
Caption: of the data, the clusters of co-expression (subsequently referred to as modules, Supplemental Table **2**)  Supplemental Table 2

Genes (19): CYP8B1, ENPP6, F2RL2, IGSF8, KCTD17, KRR1, LAMA5, LEAP2, MYO1F, NECTIN3, NRIP3, NSUN4, PAIP2B, PPTC7, PROC, RBMXL1, SLC15A1, TCP10L, VRK3
Column: 41540_2019_90_MOESM4_ESM.xlsx-CRC_GeneSets-Unnamed_515
Caption: of the data, the clusters of co-expression (subsequently referred to as modules, Supplemental Table **2**)  Supplemental Table 2

Genes (18): CYP11A1, ENTPD1, FABP4, IL36R, KHDC1L, KRT27, LEFTY1, MYO1G, NECTIN4, NRROS, NSUN6, PALD1, PRDM4, PROCA1, RC3H1, SLC15A2, TCP11L2, VWA1
Column: 41540_2019_90_MOESM4_ESM.xlsx-CRC_GeneSets-Unnamed_516
Caption: of the data, the clusters of co-expression (subsequently referred to as modules, Supplemental Table **2**)  Supplemental Table 2

Genes (20): CYP19A1, DGKD, DYNLT2, EOGT, FADS2, IL4R, KHDC3L, KRT36, LCN12, LEMD3, NACAD, NEURL1, NT5C1B, NTAN1, PANK1, PRDX3, PRRT2, REV3L, SLC25A22, WBP2
Column: 41540_2019_90_MOESM4_ESM.xlsx-CRC_GeneSets-Unnamed_517
Caption: of the data, the clusters of co-expression (subsequently referred to as modules, Supplemental Table **2**)  Supplemental Table 2

Genes (19): CYP26A1, DGKG, EPAS1, FADS3, ILF3, LANCL1, LELP1, LGALS2, MATCAP2, NAGK, NFKBIZ, NT5M, NUPR1, PREB, PRSS53, SLC35F4, TEDDM1, TENT4B, WDR18
Column: 41540_2019_90_MOESM4_ESM.xlsx-CRC_GeneSets-Unnamed_518
Caption: of the data, the clusters of co-expression (subsequently referred to as modules, Supplemental Table **2**)  Supplemental Table 2

Genes (18): CYP27B1, DHX32, FAM13B, ILK, KIF1C, LARP4, LENG1, LGALSL, NAIP, NHSL1, NUTM2B, NXPE3, PAQR5, PRIM1, PRTN3, RNF149, TEKT3, WDR83
Column: 41540_2019_90_MOESM4_ESM.xlsx-CRC_GeneSets-Unnamed_519
Caption: of the data, the clusters of co-expression (subsequently referred to as modules, Supplemental Table **2**)  Supplemental Table 2

Genes (16): CYSLTR2, DIAPH1, EPHA3, FAM13C, HACL2, KIF5C, LCLAT1, LGR5, NKX2-2, OLR1, PAQR8, PRIM2, PSD, RNF212, SMIM2, WDR83OS
Column: 41540_2019_90_MOESM4_ESM.xlsx-CRC_GeneSets-Unnamed_520
Caption: of the data, the clusters of co-expression (subsequently referred to as modules, Supplemental Table **2**)  Supplemental Table 2

Genes (18): DIO1, EPHA7, IMPG2, KIF12, LCT, LHX9, MISP3, NMU, NYX, OPTN, PARD6B, PRKAG1, PSORS1C1, RNPC3, SMR3A, TAFA1, TEX48, WDTC1
Column: 41540_2019_90_MOESM4_ESM.xlsx-CRC_GeneSets-Unnamed_521
Caption: of the data, the clusters of co-expression (subsequently referred to as modules, Supplemental Table **2**)  Supplemental Table 2

Genes (20): DAB1, EPHX3, INO80E, KISS1, LDAH, LILRA1, LIN7A, MLPH, NCALD, NOL4, OBP2A, OSCAR, PBLD, PRKRA, PTCRA, RORB, SMR3B, TAFA5, TIGD7, WIZ
Column: 41540_2019_90_MOESM4_ESM.xlsx-CRC_GeneSets-Unnamed_522
Caption: of the data, the clusters of co-expression (subsequently referred to as modules, Supplemental Table **2**)  Supplemental Table 2

Genes (19): DACT2, DISC1, EPYC, FAM20C, INPPL1, KLF11, LILRA2, LIN7C, MLXIP, NCF1, NOS2, OBP2B, OSM, PCDH8, PRPF40A, RPA4, SNCB, TIMD4, WT1
Column: 41540_2019_90_MOESM4_ESM.xlsx-CRC_GeneSets-Unnamed_523
Caption: of the data, the clusters of co-expression (subsequently referred to as modules, Supplemental Table **2**)  Supplemental Table 2

Genes (16): ANKRD40CL, DALRD3, DLEC1, ERG, FAM43B, INTS4, LILRA4, MMP7, NOXO1, OGFOD2, P2RX5, PCDH20, PRTFDC1, PTPN23, TKTL1, XAB2
Column: 41540_2019_90_MOESM4_ESM.xlsx-CRC_GeneSets-Unnamed_524
Caption: of the data, the clusters of co-expression (subsequently referred to as modules, Supplemental Table **2**)  Supplemental Table 2

Genes (17): DAND5, ESAM, INTS5, KLHL10, LILRB5, MMP15, NCF2, NQO1, OR2F1, P2RX7, PCDHGA11, PSMD1, PYGO2, RPL35A, TENT5B, TM6SF2, XRCC1
Column: 41540_2019_90_MOESM4_ESM.xlsx-CRC_GeneSets-Unnamed_525
Caption: of the data, the clusters of co-expression (subsequently referred to as modules, Supplemental Table **2**)  Supplemental Table 2

Genes (16): DAO, DLK1, ESM1, IPO7, KLK2, LIPT1, MMP28, NCF4, NQO2, OR3A2, P2RY6, PCIF1, PSMD9, PYROXD2, RPRD2, YIPF2
Column: 41540_2019_90_MOESM4_ESM.xlsx-CRC_GeneSets-Unnamed_526
Caption: of the data, the clusters of co-expression (subsequently referred to as modules, Supplemental Table **2**)  Supplemental Table 2

Genes (14): DLX1, ETS1, FAM78B, IPO13, LLPH, MOB3B, NCKAP1L, NR1H4, OR3A3, P2RY8, PCMTD2, PSMD14, TMEM31, ZBTB45
Column: 41540_2019_90_MOESM4_ESM.xlsx-CRC_GeneSets-Unnamed_527
Caption: of the data, the clusters of co-expression (subsequently referred to as modules, Supplemental Table **2**)  Supplemental Table 2

Genes (17): DBNL, DLX3, ETV1, FAM107A, IQCK, KLK13, LMAN1, MRAP2, NCR3, NR3C2, OR51E2, P2RY10, PCTP, PSME4, RAD52, SOX8, ZC3H4
Column: 41540_2019_90_MOESM4_ESM.xlsx-CRC_GeneSets-Unnamed_528
Caption: of the data, the clusters of co-expression (subsequently referred to as modules, Supplemental Table **2**)  Supplemental Table 2

Genes (17): DCAF8L2, DLX6, EVA1B, FAM110B, IRF3, KMT5C, LMBRD2, MS4A8, NDP, NRARP, P2RY12, PDCD6IP, PTCD3, RANBP3L, RPS24, SP4, ZNF296
Column: 41540_2019_90_MOESM4_ESM.xlsx-CRC_GeneSets-Unnamed_529
Caption: of the data, the clusters of co-expression (subsequently referred to as modules, Supplemental Table **2**)  Supplemental Table 2

Genes (18): DCAF12L1, EVC, HYCC1, IRF6, KNDC1, LMNB1, MSLN, NECAP2, NT5E, P2RX3, P2RY13, PDE3B, PTEN, RARA, SPACA7, TMEM252, TMEM8B, ZNF324
Column: 41540_2019_90_MOESM4_ESM.xlsx-CRC_GeneSets-Unnamed_530
Caption: of the data, the clusters of co-expression (subsequently referred to as modules, Supplemental Table **2**)  Supplemental Table 2

Genes (16): DCANP1, EVC2, IRGQ, KRT3, MST1R, NEK1, NIBAN1, NUCB2, P2RX6, PARVG, PDE6A, RASA4B, RSRC2, SPANXC, TMEM253, ZNF408
Column: 41540_2019_90_MOESM4_ESM.xlsx-CRC_GeneSets-Unnamed_531
Caption: of the data, the clusters of co-expression (subsequently referred to as modules, Supplemental Table **2**)  Supplemental Table 2

Genes (17): DCC, DMWD, EYA2, ISOC2, KRT16, MT1E, NALF1, NELL2, NUDT16, PANX2, PCNX1, PDRG1, PTGES3, RSRP1, SPATA12, TREML4, ZNF444
Column: 41540_2019_90_MOESM4_ESM.xlsx-CRC_GeneSets-Unnamed_532
Caption: of the data, the clusters of co-expression (subsequently referred to as modules, Supplemental Table **2**)  Supplemental Table 2

Genes (16): DCD, DNAAF3, F2R, FAM162B, IST1, KRT33A, NFAM1, OLFM4, PARD3, PDCD1, PDZK1, PTPN11, RASGEF1B, RUFY2, SPATA33, ZNF473
Column: 41540_2019_90_MOESM4_ESM.xlsx-CRC_GeneSets-Unnamed_533
Caption: of the data, the clusters of co-expression (subsequently referred to as modules, Supplemental Table **2**)  Supplemental Table 2

Genes (17): DCHS2, DNAH7, F2RL2, FAM167B, ITFG1, KRT79, MT1F, NFATC1, OSBPL7, PARD6A, PDCD1LG2, PEPD, PTPRB, RASGRP2, RUFY3, SPINK6, ZNF526
Column: 41540_2019_90_MOESM4_ESM.xlsx-CRC_GeneSets-Unnamed_534
Caption: of the data, the clusters of co-expression (subsequently referred to as modules, Supplemental Table **2**)  Supplemental Table 2

Genes (15): DNAH12, FABP4, FAM168A, ITGA3, LAMA5, MT1G, NFKBIE, OSR2, PAX1, PDE4B, PFDN4, PTTG1, RASGRP4, TRIM61, ZNF558
Column: 41540_2019_90_MOESM4_ESM.xlsx-CRC_GeneSets-Unnamed_535
Caption: of the data, the clusters of co-expression (subsequently referred to as modules, Supplemental Table **2**)  Supplemental Table 2

Genes (17): DCSTAMP, DNAI1, FADS2, FAM171B, ITGB4, LLGL2, MT1H, NINJ1, OVOL2, PBX4, PDE6B, PHACTR3, RASL10B, RYBP, SPRY3, TRIML1, ZNF576
Column: 41540_2019_90_MOESM4_ESM.xlsx-CRC_GeneSets-Unnamed_536
Caption: of the data, the clusters of co-expression (subsequently referred to as modules, Supplemental Table **2**)  Supplemental Table 2

Genes (18): DCT, DNAJB13, FADS3, GASK1A, ITPRIPL1, LAMC3, LNPK, MT1HL1, NINJ2, P2RX4, PCBP4, PHACTR1, PHF20, RAX, SAFB2, SRMS, TRPV1, ZNF579
Column: 41540_2019_90_MOESM4_ESM.xlsx-CRC_GeneSets-Unnamed_537
Caption: of the data, the clusters of co-expression (subsequently referred to as modules, Supplemental Table **2**)  Supplemental Table 2

Genes (18): DCX, DNHD1, FAM13B, GASK1B, JMJD8, LCN12, LNX1, MT1M, NKG7, P2RY1, PCDH10, PHF21B, PIK3AP1, PUS1, SAMD4B, SRRM4, TSGA13, ZNF580
Column: 41540_2019_90_MOESM4_ESM.xlsx-CRC_GeneSets-Unnamed_538
Caption: of the data, the clusters of co-expression (subsequently referred to as modules, Supplemental Table **2**)  Supplemental Table 2

Genes (16): DDI1, DNPH1, FAM13C, FAM229B, JOSD2, LELP1, LPCAT3, MT1X, NLRC3, PAG1, PCDHA5, PHYH, PIK3CD, PUS7L, SRRM5, ZNF581
Column: 41540_2019_90_MOESM4_ESM.xlsx-CRC_GeneSets-Unnamed_539
Caption: of the data, the clusters of co-expression (subsequently referred to as modules, Supplemental Table **2**)  Supplemental Table 2

Genes (18): DDN, DOC2B, FAP, JPT2, LENG1, LRPPRC, MT2A, NLRC4, PANK3, PCDHA10, PID1, PIK3CG, PWP1, RCOR2, ST8SIA2, TAFA1, TSPAN33, ZNF628
Column: 41540_2019_90_MOESM4_ESM.xlsx-CRC_GeneSets-Unnamed_540
Caption: of the data, the clusters of co-expression (subsequently referred to as modules, Supplemental Table **2**)  Supplemental Table 2

Genes (15): DDX11, DOK7, FAT3, JUND, MT4, NLRP3, PAPSS2, PCP2, PIGT, PIK3R5, R3HCC1L, RELT, TAFA5, TTC21A, ZSCAN5A
Column: 41540_2019_90_MOESM4_ESM.xlsx-CRC_GeneSets-Unnamed_541
Caption: of the data, the clusters of co-expression (subsequently referred to as modules, Supplemental Table **2**)  Supplemental Table 2

Genes (17): DOLPP1, FAM20C, FAT4, KARS1, LHX9, LRRC20, MTCL1, NLRP7, PCDHA6, PDE1B, PIGU, PILRA, R3HDM1, RGL3, SCN11A, ST18, ZYX
Column: 41540_2019_90_MOESM4_ESM.xlsx-CRC_GeneSets-Unnamed_542
Caption: of the data, the clusters of co-expression (subsequently referred to as modules, Supplemental Table **2**)  Supplemental Table 2

Genes (16): DEDD2, FAM43B, FAXC, KAT5, LILRA1, LRRC58, MTMR10, MUCL3, NOVA2, PCSK1, PDIA2, PIGZ, PIP4K2A, RAB3IP, RHCG, STAG3
Column: 41540_2019_90_MOESM4_ESM.xlsx-CRC_GeneSets-Unnamed_543
Caption: of the data, the clusters of co-expression (subsequently referred to as modules, Supplemental Table **2**)  Supplemental Table 2

Genes (15): DPP6, FBLN1, KAT8, LILRA2, LTBR, MTSS1, NPC2, PCSK7, PIP4P2, PLA2G7, RAB10, RNF151, STATH, TENT5B, UBE2NL
Column: 41540_2019_90_MOESM4_ESM.xlsx-CRC_GeneSets-Unnamed_544
Caption: of the data, the clusters of co-expression (subsequently referred to as modules, Supplemental Table **2**)  Supplemental Table 2

Genes (15): DPPA3, FBLN2, KATNB1, LILRA4, LTN1, MUC1, NPL, PDE4D, PEX26, PIPOX, PLCG2, RAB21, ROBO3, SESTD1, UBQLN3
Column: 41540_2019_90_MOESM4_ESM.xlsx-CRC_GeneSets-Unnamed_545
Caption: of the data, the clusters of co-expression (subsequently referred to as modules, Supplemental Table **2**)  Supplemental Table 2

Genes (16): DRC7, FAM78B, FBLN5, KCNK4, LILRB5, LTV1, MUC2, NR1H3, PDIA5, PGAM2, PITX2, PLCL2, RPL39L, SETDB1, STUM, UGT1A6
Column: 41540_2019_90_MOESM4_ESM.xlsx-CRC_GeneSets-Unnamed_546
Caption: of the data, the clusters of co-expression (subsequently referred to as modules, Supplemental Table **2**)  Supplemental Table 2

Genes (17): DEFB118, DRD2, FAM107A, FBN1, KCNV2, LYPD6, MUC4, NRIP3, PDLIM5, PGBD5, PIWIL2, PLD3, RAB35, RPRML, SF3B1, SULT1E1, ULBP1
Column: 41540_2019_90_MOESM4_ESM.xlsx-CRC_GeneSets-Unnamed_547
Caption: of the data, the clusters of co-expression (subsequently referred to as modules, Supplemental Table **2**)  Supplemental Table 2

Genes (16): DEFB119, DRD5, FAM110B, FBN2, KCTD5, LYPD6B, METTL25B, MUC5B, NHERF4, NRN1, PGK2, PKDCC, PLEK, RACGAP1, SULT2A1, USP6
Column: 41540_2019_90_MOESM4_ESM.xlsx-CRC_GeneSets-Unnamed_548
Caption: of the data, the clusters of co-expression (subsequently referred to as modules, Supplemental Table **2**)  Supplemental Table 2

Genes (16): DEFB124, DRP2, FBXL5, HYCC1, KCTD13, LYRM1, MUC13, NRROS, PDZK1IP1, PHLDB3, PLA2G12B, PLEKHF1, RAD51AP1, RTP3, SVEP1, USP32
Column: 41540_2019_90_MOESM4_ESM.xlsx-CRC_GeneSets-Unnamed_549
Caption: of the data, the clusters of co-expression (subsequently referred to as modules, Supplemental Table **2**)  Supplemental Table 2

Genes (15): DEFB129, DSC1, FBXL7, KCTD14, M6PR, MUC17, NIBAN1, NTAN1, PF4, PHYHIP, PLA2R1, PLK3, RSKR, RUSC2, SYN1
Column: 41540_2019_90_MOESM4_ESM.xlsx-CRC_GeneSets-Unnamed_550
Caption: of the data, the clusters of co-expression (subsequently referred to as modules, Supplemental Table **2**)  Supplemental Table 2

Genes (17): DENND1C, DSC3, FBXL22, KDELR1, LINGO1, MAGOHB, MXD1, NALF1, NUPR1, PFKFB2, PICK1, PLAGL1, PLXNC1, RAN, SH2B2, SYNPR, UTF1
Column: 41540_2019_90_MOESM4_ESM.xlsx-CRC_GeneSets-Unnamed_551
Caption: of the data, the clusters of co-expression (subsequently referred to as modules, Supplemental Table **2**)  Supplemental Table 2

Genes (17): DENND2C, DSCAM, FAM162B, KDM4B, LMNTD2, MAIP1, MYO1A, NXPE3, PFKFB4, PIK3R2, PLAGL2, PPM1K, RAP1B, SBSN, SIK3, TAF1L, UTS2
Column: 41540_2019_90_MOESM4_ESM.xlsx-CRC_GeneSets-Unnamed_552
Caption: of the data, the clusters of co-expression (subsequently referred to as modules, Supplemental Table **2**)  Supplemental Table 2

Genes (15): FAM167B, FBXO32, KDM4D, MANEA, MYO7B, OGFRL1, PFKP, PITPNM2, PLB1, PPM1M, RBM17, SCUBE1, SIN3B, TAGLN3, VN1R1
Column: 41540_2019_90_MOESM4_ESM.xlsx-CRC_GeneSets-Unnamed_553
Caption: of the data, the clusters of co-expression (subsequently referred to as modules, Supplemental Table **2**)  Supplemental Table 2

Genes (14): FAM168A, FCHSD2, KEAP1, MAP3K7, MYORG, OLR1, PGAM1, PITX3, PLCG1, PPP1R16B, RBM19, SEC14L4, TAS2R10, VPS52
Column: 41540_2019_90_MOESM4_ESM.xlsx-CRC_GeneSets-Unnamed_554
Caption: of the data, the clusters of co-expression (subsequently referred to as modules, Supplemental Table **2**)  Supplemental Table 2

Genes (15): DGKD, FAM171B, KHSRP, MAP7, MYRF, OPTN, PGAP1, PKD2L1, PLEKHG6, PPT1, RDH14, SERPINA7, SLC22A3, TBX6, VSIG10L
Column: 41540_2019_90_MOESM4_ESM.xlsx-CRC_GeneSets-Unnamed_555
Caption: of the data, the clusters of co-expression (subsequently referred to as modules, Supplemental Table **2**)  Supplemental Table 2

Genes (16): DGKG, DTNA, FERMT2, GASK1A, KIAA0513, MAPK8, NAB1, OSCAR, PGAP3, PKLR, PLIN2, PRDM1, RFC5, SETD4, SLC25A16, TCHH
Column: 41540_2019_90_MOESM4_ESM.xlsx-CRC_GeneSets-Unnamed_556
Caption: of the data, the clusters of co-expression (subsequently referred to as modules, Supplemental Table **2**)  Supplemental Table 2

Genes (17): DHX32, DTWD2, FES, GASK1B, KIAA1191, MAPK14, NACC2, OSM, PGM1, PLA2G4F, PM20D2, PRF1, RHNO1, SFTPA2, SLC25A36, TCP10L, VTN
Column: 41540_2019_90_MOESM4_ESM.xlsx-CRC_GeneSets-Unnamed_557
Caption: of the data, the clusters of co-expression (subsequently referred to as modules, Supplemental Table **2**)  Supplemental Table 2

Genes (16): DIAPH1, FAM229B, FEZ1, KIF22, MAPKAPK5, NAMPT, P2RX5, PHLDA2, PLBD2, PMEPA1, PRKAR2B, RIC8B, SHC3, SLC25A45, TCP11L2, XCR1
Column: 41540_2019_90_MOESM4_ESM.xlsx-CRC_GeneSets-Unnamed_558
Caption: of the data, the clusters of co-expression (subsequently referred to as modules, Supplemental Table **2**)  Supplemental Table 2

Genes (14): DUSP21, DYNLT2, FAP, FGD5, KIFC1, P2RX7, PI3, PLCXD2, PNLDC1, PRKCB, RIF1, SHROOM1, SLC35E1, XG
Column: 41540_2019_90_MOESM4_ESM.xlsx-CRC_GeneSets-Unnamed_559
Caption: of the data, the clusters of co-expression (subsequently referred to as modules, Supplemental Table **2**)  Supplemental Table 2

Genes (14): DIO1, FAT3, FGF1, KLF16, P2RY6, PICALM, PLEKHG5, PNLIPRP2, PRKCH, RITA1, SIGLEC5, SMN1, TEDDM1, YEATS2
Column: 41540_2019_90_MOESM4_ESM.xlsx-CRC_GeneSets-Unnamed_560
Caption: of the data, the clusters of co-expression (subsequently referred to as modules, Supplemental Table **2**)  Supplemental Table 2

Genes (15): DYDC2, FAT4, FGF2, KLHDC3, LPGAT1, NCOA7, P2RY8, PIGR, PLIN4, PNPLA1, PROK2, RNASEH1, SIGLEC8, TEKT3, ZBTB16
Column: 41540_2019_90_MOESM4_ESM.xlsx-CRC_GeneSets-Unnamed_561
Caption: of the data, the clusters of co-expression (subsequently referred to as modules, Supplemental Table **2**)  Supplemental Table 2

Genes (18): DISC1, DYNC1I1, FAXC, FGF7, KLHDC4, LOC102724197, LRCH3, MARVELD2, NDNF, P2RY10, PIK3C2B, PLXNB3, POFUT1, PSAP, RNF7, SIX2, TEX13B, ZC2HC1C
Column: 41540_2019_90_MOESM4_ESM.xlsx-CRC_GeneSets-Unnamed_562
Caption: of the data, the clusters of co-expression (subsequently referred to as modules, Supplemental Table **2**)  Supplemental Table 2

Genes (15): DLEC1, EDA2R, FBLN1, KLHL26, LRFN2, LRIG2, MASTL, NDOR1, P2RY12, PIM3, POMC, PSTPIP1, RNF13, SMARCC2, ZC3H12B
Column: 41540_2019_90_MOESM4_ESM.xlsx-CRC_GeneSets-Unnamed_563
Caption: of the data, the clusters of co-expression (subsequently referred to as modules, Supplemental Table **2**)  Supplemental Table 2

Genes (17): EDARADD, FBLN2, KLHL36, LRIT1, LRMDA, MBD5, NDRG1, P2RY13, PITPNM3, POU3F1, PPARG, PTAFR, RNF34, SIX5, SMG1, TEX48, ZC3H18
Column: 41540_2019_90_MOESM4_ESM.xlsx-CRC_GeneSets-Unnamed_564
Caption: of the data, the clusters of co-expression (subsequently referred to as modules, Supplemental Table **2**)  Supplemental Table 2

Genes (17): DLK1, EDDM13, FBLN5, FGF10, KMT2B, LRP4, MCFD2, NDUFB4, PARVG, PKIB, PPARD, PPFIBP2, PTGS2, RNF41, SLC2A4, TFAP2C, ZFAT
Column: 41540_2019_90_MOESM4_ESM.xlsx-CRC_GeneSets-Unnamed_565
Caption: of the data, the clusters of co-expression (subsequently referred to as modules, Supplemental Table **2**)  Supplemental Table 2

Genes (16): DLX1, EEF1AKMT3, FBN1, FGF12, KMT2D, LRP11, LRP6, MCM3AP, NECTIN2, PCNX1, PKM, PPIL6, PPM1H, PTPN6, SLC5A12, TIGD7
Column: 41540_2019_90_MOESM4_ESM.xlsx-CRC_GeneSets-Unnamed_566
Caption: of the data, the clusters of co-expression (subsequently referred to as modules, Supplemental Table **2**)  Supplemental Table 2

Genes (17): CLXN, DLX3, FBN2, KNOP1, LRRC1, LRRC37A2, MCM6, NECTIN3, PDCD1, PKP1, PPM1N, PPP1R3D, PTPN7, RNF183, SLC6A2, TIMD4, ZFP42
Column: 41540_2019_90_MOESM4_ESM.xlsx-CRC_GeneSets-Unnamed_567
Caption: of the data, the clusters of co-expression (subsequently referred to as modules, Supplemental Table **2**)  Supplemental Table 2

Genes (17): DLX6, EFCAB5, FBXL5, FGFR1, KPTN, LRRC2, MCM9, NECTIN4, PDCD1LG2, PLA2G2A, PPP1R14C, PPP1R3F, PTPN22, RPAP3, SLC7A4, TKTL1, ZNF77
Column: 41540_2019_90_MOESM4_ESM.xlsx-CRC_GeneSets-Unnamed_568
Caption: of the data, the clusters of co-expression (subsequently referred to as modules, Supplemental Table **2**)  Supplemental Table 2

Genes (17): EFHC2, FBXL7, FHL1, KRI1, LRRC19, LRRC39, MCM10, NEURL1, PDE4B, PLA2G4A, PPP1R14D, PPP1R37, PTPRC, RPLP0, SLC7A10, TM6SF2, ZNF197
Column: 41540_2019_90_MOESM4_ESM.xlsx-CRC_GeneSets-Unnamed_569
Caption: of the data, the clusters of co-expression (subsequently referred to as modules, Supplemental Table **2**)  Supplemental Table 2

Genes (16): EFNA5, FBXL22, FHL3, KRTAP17-1, LRRC31, LRRC40, MCMBP, NFKBIZ, PDE6B, PLAC8, PPP2R2C, PTPRCAP, RPP30, SLC16A7, TPTEP2-CSNK1E, ZNF213
Column: 41540_2019_90_MOESM4_ESM.xlsx-CRC_GeneSets-Unnamed_570
Caption: of the data, the clusters of co-expression (subsequently referred to as modules, Supplemental Table **2**)  Supplemental Table 2

Genes (18): DMWD, EFNB3, FBXO15, FHL5, KXD1, LRRC36, LRRC69, MCMDC2, NHSL1, PEG10, PLCE1, PRAM1, PRAP1, PTPRE, RPP38, SLC22A1, TMEM31, ZNF236
Column: 41540_2019_90_MOESM4_ESM.xlsx-CRC_GeneSets-Unnamed_571
Caption: of the data, the clusters of co-expression (subsequently referred to as modules, Supplemental Table **2**)  Supplemental Table 2

Genes (18): DNAAF3, EGR4, FIBIN, LAD1, LINGO1, LRRC37A3, LRRFIP1, MCRS1, NKX2-2, PHACTR1, PLD1, PRAMEF10, PRDX5, PVRIG, RPS26, SLC24A5, TMEM40, ZNF254
Column: 41540_2019_90_MOESM4_ESM.xlsx-CRC_GeneSets-Unnamed_572
Caption: of the data, the clusters of co-expression (subsequently referred to as modules, Supplemental Table **2**)  Supplemental Table 2

Genes (18): DNAH7, FBXO32, FIGN, LAMTOR1, LMNTD2, LRRC75B, LRRIQ3, MDC1, NMU, PIK3AP1, PLEKHA6, PRELID3B, PRLH, PYHIN1, RRM2, SLC25A31, SNRNP200, ZNF286A
Column: 41540_2019_90_MOESM4_ESM.xlsx-CRC_GeneSets-Unnamed_573
Caption: of the data, the clusters of co-expression (subsequently referred to as modules, Supplemental Table **2**)  Supplemental Table 2

Genes (17): DNAH11, ELOVL3, FCHSD2, FILIP1, LCAT, LRRFIP2, LRRN1, MDH1, NOL4, PIK3CD, PLEKHB1, PRKAB1, PRM2, RAB33A, RRP12, SLC27A6, ZNF425
Column: 41540_2019_90_MOESM4_ESM.xlsx-CRC_GeneSets-Unnamed_574
Caption: of the data, the clusters of co-expression (subsequently referred to as modules, Supplemental Table **2**)  Supplemental Table 2

Genes (17): DNAH12, EMC10, FILIP1L, LDHB, LSM14A, LSM14B, MDN1, NOS2, PIK3CG, PLEKHS1, PRKACB, PROC, RAB39B, RTKN2, SLC29A4, TMEM252, ZNF479
Column: 41540_2019_90_MOESM4_ESM.xlsx-CRC_GeneSets-Unnamed_575
Caption: of the data, the clusters of co-expression (subsequently referred to as modules, Supplemental Table **2**)  Supplemental Table 2

Genes (18): DNAI1, EMX1, FERMT2, FJX1, LGALS3BP, LSMEM1, LSMEM2, NOXO1, PIK3R5, PLLP, PRKAR2A, PROCA1, RAB42, SAP130, SLC34A1, SOX6, TMEM253, ZNF555
Column: 41540_2019_90_MOESM4_ESM.xlsx-CRC_GeneSets-Unnamed_576
Caption: of the data, the clusters of co-expression (subsequently referred to as modules, Supplemental Table **2**)  Supplemental Table 2

Paper: PMC6459838 (part 28 of 35)
